Paper: PMC10997540
Source: Rummagene, which extracts columns of genes from supplementary tables. Genes are given as human symbols even where the study used another organism, and not in the table's order.

Column: 10875_2024_1690_MOESM1_ESM.docx-5-Gene
Genes (5): MOGS, C5, LYST, MAGT1, CHD7

Column: 10875_2024_1690_MOESM1_ESM.docx-7-ABL1
Genes (22): FGFR3, TP53, EP300, BRAF, NOTCH2, JAK3, HRAS, B2M, SMARCA4, TCF3, IKZF1, GPR183, CRLF2, CD79B, MEF2B, DTX1, CCND3, RPS15, NSD2, PIM1, PRKCB, KRAS

Column: 10875_2024_1690_MOESM1_ESM.docx-7-ACTG1
Genes (22): IKZF3, FLT3, HVCN1, WT1, SMARCB1, HIF1A, NRAS, CTNNB1, RRAGC, MYC, KDM6A, CCR4, BCL10, BTG1, ETV6, TET1, DUSP2, PLCG1, PTEN, TRAF3, CD83, LTB

Column: 10875_2024_1690_MOESM1_ESM.docx-7-AKT1
Genes (22): MAP2K1, PTPN1, TRRAP, H1-5, FOXO1, XPO1, BCL11B, EZH2, ID3, CDKN1B, KIT, SAMHD1, NT5C2, PLCG2, CCR7, EBF1, TET2, SOCS1, BTG2, MYD88, IL7R, CXCR4

Column: 10875_2024_1690_MOESM1_ESM.docx-7-ARID1A
Genes (21): CDKN2A, SETD2, CD28, NF1, STAT3, POT1, IDH1, IRF4, FYN, PAX5, EED, H1-2, MAP3K14, DDX3X, BCL2, U2AF1, KLF2, TENT5C, TMSB4X, BTK, PTPN11

Column: 10875_2024_1690_MOESM1_ESM.docx-7-ATM
Genes (21): RB1, TNFAIP3, USP7, PHF6, BCL6, FAS, CARD11, EGR1, GATA3, SF3B1, CHD2, H1-3, MAPK1, ITPKB, DIS3, STAT5B, POU2AF1, CD58, NFE2, IDH2, KLHL6

Column: 10875_2024_1690_MOESM1_ESM.docx-7-ATP6AP1
Genes (21): MAX, VAV1, GNA13, JAK1, PIK3CA, BCOR, TNFRSF14, EGR2, KMT2C, POU2F2, SGK1, STAT6, DNM2, NFKBIE, RHOA, FAT1, H1-4, CASP10, CD70, IGLL5, CNOT3

Column: 10875_2024_1690_MOESM1_ESM.docx-7-ATP6V1B2
Genes (21): TNFRSF1B, IKBKB, NOTCH1, CREBBP, VMA21, TBL1XR1, MED12, RPL10, SH2B3, CCND1, CD79A, PRDM1, HNRNPA2B1, EIF2A, KMT2D, BIRC3, GNAQ, PIK3R1, JAK2, DNMT3A, FBXW7
